Paper: PMC12216137
Source: Rummagene, which extracts columns of genes from supplementary tables. Genes are given as human symbols even where the study used another organism, and not in the table's order.

Column: 41598_2025_5503_MOESM4_ESM.xlsx-Sheet1-Molecular_docking_binding_energy_table_of_P_runcinata_var_sinensis
Genes (10): AKT1 BCL2 CASP3 EGFR HIF1A HSP90AA1 PPARG PTGS2 SRC TNF
